Gene lists read by software from the paper's tables and supplementary files (Rummagene). Names were converted to human gene symbols, whatever the organism studied; row order is not kept.

Genes (23): PNPLA5, DRD2, CYP2C19, SULT4A1, F5, CYP3A5, CYP2B6, APOE, GLP1R, CYP1A2, SLCO1B1, CYP3A4, CYP2D6, TPMT, CYP2C9, MTHFR, F2, NUDT15, OPRM1, DPYD, VKORC1, COMT, ABCB1
Column: wjem-26-1414-s001.docx-1-Gene_Symbol

Paper: PMC12591660
